Paper: PMC4326029
Source: Rummagene, which extracts columns of genes from supplementary tables. Genes are given as human symbols even where the study used another organism, and not in the table's order.

Column: v1.xml-Table_1-Unnamed_0
Genes (6): AXL, EGFR, ERBB2, IRS2, GAB1, MET
